Paper: PMC9446437
Gene lists read by software from the paper's tables and supplementary files (Rummagene). Names were converted to human gene symbols, whatever the organism studied; row order is not kept.

Column: Table7.XLSX-Sheet1-Unnamed_6
Caption: Click here for additional data file
Genes (9): ABO, DPM3, EFNA1, KRTCAP2, PRKAA1, PSCA, THBS3, TRIM46, TTC33

Column: Table7.XLSX-Sheet1-Unnamed_12
Caption: Click here for additional data file
Genes (11): ABO, DAP3, EFNA1, HCN3, KRTCAP2, MTX1, MUC1, PRKAA1, PSCA, THBS3, TRIM46

Column: Table4.XLSX-Sheet1-Unnamed_3
Caption: Click here for additional data file
Genes (70): ABO, ACYP2, ADARB1, ASH1L, BAZ2B, BZW1, CCDC63, CUX2, DAP3, DDX10, DEFB121, DTX1, DYNC2H1, ECRG4, EFNA1, ELMO1, ELMOD1, EYS, FMN1, GAS2L3, GCLC, GDPD5, GFRA1, GON4L, GPC5, GPX3, HAO1, HCN3, ITGB5, KRTCAP2, L1TD1, LYPD6, MAST2, MECOM, MSTO1, MTA3, MTX1, MUC1, NPIPB15, OPCML, PLCE1, PLCXD2, PPP2R2B, PRKAA1, PSCA, QTMAN, RAB31, RAB38, RAB3C, RELN, RMDN2, RORA, SAMD5, SEMA5B, SERINC2, SIGLEC15, TACR1, TAFA2, TAS1R2, TCERG1L, THBS3, TNFRSF10B, TRIM46, TRIML1, TRPM1, TTC33, UBAC2, UMPS, UNC5CL, WWOX

Column: Table6.XLSX-Sheet1-Unnamed_4
Caption: Click here for additional data file
Genes (101): ABO, ACYP2, ADARB1, ASH1L, BAZ2B, BZW1, CCDC63, CCDC88C, CFAP144, CSMD1, CUX2, DAP3, DDX10, DDX18, DEFB121, DNAH11, DOCK10, DPM3, DTX1, DYNC2H1, ECRG4, EFNA1, EGFLAM, ELMO1, ELMOD1, EYS, F13B, FAM174B, FAM32A, FMN1, GAS2L3, GCLC, GDPD5, GFRA1, GON4L, GPC5, GPX3, GUCY1A2, HACE1, HAO1, HCN3, HTR1E, ITGB5, KLHL24, KRTCAP2, L1TD1, LCA5, LHX9, LRFN2, LY6K, LYPD6, MAST2, MECOM, MSTO1, MTA3, MTX1, MUC1, NDUFA12, NMBR, NPIPB15, NRXN3, OPCML, OR10H3, PARP8, PLCE1, PLCXD2, POSTN, PPP2R2B, PRKAA1, PSCA, PTF1A, QTMAN, RAB31, RAB38, RAB3C, RELN, RMDN2, RORA, SAMD5, SEMA5B, SERINC2, SIGLEC15, SNCA, TACR1, TAFA2, TAS1R2, TCERG1L, THBS3, TJP1, TNFRSF10B, TRIM46, TRIML1, TRPM1, TTC33, TTLL11, UBAC2, UMPS, UNC5CL, WWOX, ZBTB20, ZFP36L2
